Paper: PMC11370606
Gene lists read by software from the paper's tables and supplementary files (Rummagene). Names were converted to human gene symbols, whatever the organism studied; row order is not kept.

Column: media-3.xlsx-neuronal_only-Gene
Genes (610): ERC2, MAP1A, SCN1A, TMEM151A, TUBB2A, TCAF1, GNAZ, CHD5, PDIA2, ACTR1A, ATRNL1, AVIL, PPP2R2C, SLC24A2, P2RX3, YWHAZ, TAGLN3, PFKM, CLPTM1, ATCAY, SLC2A6, SCG2, RTN2, B4GAT1, CDH18, TUBA1A, MOAP1, STX1B, TMEM63B, TMEM130, HSD17B12, SPOCK2, PPP3CA, ARL6IP5, GPC5, TAC1, NEFM, PNMA1, PTPRN, G3BP2, EMC4, DCTN3, HSPA9, REEP5, HSPA8, NMB, EML2, NAP1L5, FABP3, FGF13, AMPH, GNB5, NDRG4, MDH1, PRDX2, NTRK1, SCG3, GOLM1, CYB5R1, EPDR1, SCG5, ATP6V1H, GDE1, UBA1, TMEM179, KCTD8, AP2M1, FKBP1B, SDHA, PRDX5, SCARB2, ATP6V0D1, SNAP91, SACS, RAB11FIP4, NCS1, CLU, RAB3D, TPGS2, MID1IP1, ASB6, OSBPL8, LDHB, FRMPD3, YWHAH, ASIC1, LONRF2, LANCL3, RTN3, APC, EEF1A2, KCNH2, G6PC3, ACLY, DNAJC6, PSMD2, EMC3, SYT7, NAP1L3, STBD1, SCRT1, CNTNAP2, DNER, LPAR3, SPOCK1, RAB3A, ALDOC, PTGIR, MAPT, UBE2O, TSPYL1, CACNA1B, ANK1, VSTM2A, AHSA1, ENO2, NIPAL3, TMEM59L, ATP5IF1, PREPL, GDAP1, HSP90AB1, WIPF3, ELAVL3, HSPB8, DKK3, LGI3, DPYSL5, ATP6V0E1, FRY, CDKN2D, APC2, SCD5, DISP2, KIF5A, CD24, HMOX2, KCNA4, COX6A1, SYT11, TPRG1L, SLC6A17, TLX3, SH3GL2, CISD1, PCBD1, PRKCZ, GDI1, ZNF622, POU4F1, ATP8A2, NRXN2, LARP1, VAMP1, SLC22A17, STX1A, FBXL16, SCN2B, KCND3, SLC27A4, PPIA, ELAVL4, BRSK1, LINGO1, LRP3, WFS1, PCP4, SST, HARS1, LGALS1, HTR3A, PKM, HSPA1B, TMEM63C, SV2A, RGS7BP, KCNQ2, HTRA1, PRKCE, FBLL1, TMEM178B, PHYHIPL, KIF5C, CHGA, ELOVL4, BSN, ADGRG2, REEP1, EPB41L1, PDZD7, NEFL, CSDE1, CDIP1, ATP5F1B, STS, DPYSL2, ACSL6, PPP1R7, NME2, TBCB, PRDX1, VSTM2B, YWHAQ, UCHL1, SNCG, PFKP, KIAA0319, UNC13A, VDAC3, ABCA3, TUBB2B, RABAC1, SPOCK3, CDC50A, VSTM2L, NCDN, CRELD1, DPYSL3, GALNT8, AGT, NUDCD3, MRGPRE, PCBP3, BSCL2, SLC7A14, RGS4, DEGS1, GOT2, DHCR24, CACNA2D2, PPEF1, SAMD14, MAP1LC3B, RNF187, MAP1B, ARL8A, AGPAT3, SERTM1, CDK5R2, ADD2, RSPO2, APBB1, ATL1, MANEAL, SEZ6L2, MAGEE1, PTPA, KCTD16, PCSK1N, ATP2B2, CLCN4, NSF, LGALS3BP, CTNNA2, STUB1, SNPH, PRUNE2, CALM3, KCNK3, NDUFAB1, GAP43, SGPP2, CPNE9, SRXN1, CAMK2G, PRPH, SLC25A25, PAFAH1B3, CPNE3, DOK4, CLTC, ACOT7, CASKIN1, HSPH1, KLC2, ENDOD1, RAB7A, UHMK1, DCTN2, CHCHD2, DNM1, DCTN1, HOXD1, TMEM176A, VAMP2, CAPN1, DNAJA4, ATP6V1A, GABRG2, MIGA1, ARL6IP1, PSMD1, ATP1A3, GNG3, NPTX1, CAP2, PLBD2, ANO5, CD44, MAPK8IP2, HSP90AA1, STAC, SLC7A13, MAP6, RAB3C, CALM1, SCN10A, AP2S1, ELAVL2, NRIP3, GHITM, VGF, TUBA4A, ANKRD52, GNAO1, CKAP5, PNMA2, OPA1, PAFAH1B2, GRIN1, AP3B2, SLC17A6, NCOA7, NECTIN1, PSMD12, CALM2, STMN4, TMEM132E, TPBGL, AMIGO1, DRGX, PEG3, DYNLT3, MAP7D2, GABRB3, PSMA7, PPP2R5B, TLCD3B, HCN2, SULT4A1, SAP18, RTN4, IRGQ, NDUFS1, DNM1L, MTCL3, PRNP, TTLL7, ADAM11, CDS2, PTDSS1, VSNL1, INSYN1, SYN1, CORO2A, SERINC1, RETREG2, BEX4, ASIC3, GALNT9, CPLX2, ICMT, RIMS3, NUP93, NEFH, STMN3, RCAN2, OPCML, ATP1B1, REEP2, SYNM, TRIM67, CNTNAP1, GFRA2, CALY, DYNC1LI1, NACAD, RBFOX1, CAPN5, APBA1, ARHGAP44, CPNE6, YWHAB, RIMKLA, ATP5F1A, CAMK2A, ARHGDIA, OPRM1, NDUFB9, TUBB4B, WDR47, CHGB, ARHGDIG, CCSER2, PRAF2, RTN1, DHCR7, TM2D2, NAPB, DIRAS1, CALCA, IL31RA, DYNLL2, PIN1, RAB6A, L1CAM, FNDC5, UQCRC1, RYR2, NTNG2, YWHAG, TAFA3, DBNDD1, SYT1, GABBR2, APLP2, SYP, SCAMP5, GP1BB, CMAS, GPR161, LYNX1, PTPRT, NSG1, SCN3B, ATP6V1E1, ZDHHC2, ASPNAT, FXR2, LXN, TPPP3, SYT4, TRAPPC3L, CHPF, NIPA1, JPH4, TSPO2, ENO1, ADCYAP1, FSD1, PAFAH1B1, KCNT1, FXYD7, RAB15, THY1, RPH3A, CDK16, ATP5MC3, AKAP6, UBB, CCDC6, ACHE, PSAP, SLC25A4, ABHD2, CALCB, PTPRA, TTBK1, ANK2, CEND1, CRMP1, NAP1L2, MCF2L2, APLP1, DGKH, PFN2, SLC9A6, FBXO2, SLITRK3, DPP6, MARK1, JPH3, KCNB2, PODXL2, CDIPT, ALCAM, BICDL1, TTC1, NDRG3, TOMM5, KCNB1, MPPED2, SCN4B, TOMM20, VAT1, TMEFF2, VDAC2, INA, GOT1, RTN4RL2, PPM1J, UBASH3B, NDFIP1, DMTN, FAM234B, TOMM34, GABRA2, NDUFC2, COXFA4, CYFIP2, MAP3K9, PLD3, SPTBN4, STMN2, SRPRB, PIRT, USP5, APOL2, AP2A1, RET, TMEM35A, MAPRE2, NME1, FGF12, CADPS, SUSD2, CPNE4, PCSK2, PSMC3, KCND1, PCMT1, HADHA, SEPTIN5, PCLO, PSMB5, ATP6V1G2, USP11, SYNGR1, SYNGR3, RAB6B, ATP2B3, MVK, ATP6V0E2, DDX24, AP1S1, ENTREP3, TPD52, BEX1, ECE2, SCN8A, ACTR10, SYT2, MAST1, PSMB4, DNAJA2, TMEM255A, OGDHL, WSB2, PCSK1, CPE, CAMK2N2, SARAF, SYT9, TXNL1, SPHKAP, COX4I1, NAPA, SOD1, DYNC1I2, RGMB, PVALB, MAP9, C9orf78, KCNS1, RUNDC3A, CNTN1, PGM2L1, CNTN2, PDZD8, SNRPN, ATP5F1D, LANCL1, NRXN1, EDIL3, BTBD2, SLC6A15, PDP1, FAM131B, ATP6AP2, NMNAT2, KLC1, S100A10, DHRS7, EPRS1, TMX4, FRMPD1, SPTBN2, MFN2, KIF21A, SLC25A23, TNFRSF21, MDH2, SPIRE2, CAMLG, CHST8, SYBU, TMEM14A, KIF3A, SEC11C, KIFAP3, ATP6V0C, DDX1, SCN9A, SLC38A11, SNAP25, PHF24, ADAM23, SCN11A, DYNC1H1, ADAM22

Column: media-3.xlsx-cytokines-Gene
Genes (139): CXCL13, WNT16, CXCL11, TNFSF9, TNFSF13B, BMP7, IL10, CCL26, GDF5, CCL1, CYTL1, BMP8A, WNT7A, IL16, IK, GDF11, LEFTY1, IL17F, CX3CL1, CCL28, BMP6, CCL23, WNT9A, GDF6, TNFSF10, WNT10A, IL5, INHBA, IL11, CCL7, WNT5A, CCL2, BMP4, CXCL8, IL18BP, WNT11, CCL4, IL26, IL18, IL7, CD40LG, IL23A, CCL27, IL1B, GDF10, FASLG, CCL13, SPP1, CCL5, GDF3, INHA, CCL21, IFNA17, SCGB1A1, MSTN, TNFSF4, IL25, TNFSF8, FLT3LG, EPO, WNT4, TNF, CCL4L2, TNFSF18, CXCL9, CCL15, XCL2, CNTF, TNFSF14, XCL1, NODAL, LEFTY2, TGFB2, CXCL10, WNT3, IL27, TNFSF15, IL6, TNFSF12, CXCL16, INHBB, TGFB3, WNT5B, CCL11, WNT2, TNFSF13, CXCL2, IL33, WNT7B, IL15, WNT9B, CXCL5, OSM, CCL19, CCL17, CCL3, EDA, CCL14, PF4V1, CCL8, BMP3, BMP2, WNT6, IL17B, IL1A, CXCL1, CCL18, TGFB1, IL1RN, CXCL3, CSF1, IL24, WNT2B, IL17D, KITLG, LIF, CXCL6, CCL20, IL34, CD70, CLCF1, CCL16, CCL22, GDF15, IL12A, LTB, IL17C, GDF9, BMP5, BMP8B, CCL25, PF4, LEP, WNT10B, IL32, IFNL3, GDF7, LTA, IL37
